Gene lists read by software from the paper's tables and supplementary files (Rummagene). Names were converted to human gene symbols, whatever the organism studied; row order is not kept.

Genes (89): ALKBH1, APEX1, APTX, ATM, ATR, ATRX, BLM, BRCA1, BRCA2, CCNB1, CHEK1, CHEK2, CYP1A1, DDB1, DDB2, DUT, EME1, ERCC1, ERCC2, ERCC3, ERCC4, ERCC5, EXO1, FEN1, GADD45A, LIG1, LIG3, LIG4, MDM2, MGMT, MLH1, MLH3, MPG, MRE11, MSH2, MSH3, MSH6, MUS81, MUTYH, NEIL1, NHEJ1, NTHL1, NUDT1, OGG1, PARP1, PCNA, PMS1, PMS2, PNKP, POLB, POLH, POLI, POLK, POLL, POLM, POLQ, PTEN, RAD1, RAD17, RAD23B, RAD50, RAD51, RAD51B, RAD52, RAD9A, RECQL, RECQL4, REV1, REV3L, SMUG1, TDG, TOP1, TOP2A, TOP2B, TOP3A, TOP3B, TP53, TREX1, TREX2, UNG, WRN, XPA, XPC, XRCC1, XRCC2, XRCC3, XRCC4, XRCC5, XRCC6
Column: supp_gkw873_nar-00726-d-2016-File013.xlsx-Tabelle1-Suppl_Table_3_Expression_of_DNA_repair_genes_upon_exposure_of_MCF7_cells_to_BPDE_and_B_a_P; supp_gkw873_nar-00726-d-2016-File013.xlsx-Tabelle1-Unnamed_8
Caption: SUPPLEMENTARY DATA

Paper: PMC5159553
